Source: Rummagene, which extracts columns of genes from supplementary tables. Genes are given as human symbols even where the study used another organism, and not in the table's order.

Genes (11): ACSS2, ARVCF, CHRNB4, CKM, GUCY1A1, HDAC9, IL6R, LPL, MAP4, PCSK9, SLC22A4
Column: v1.xml-Table_1-Gene

Genes (14): ABCG8, ANKS1A, BMP1, COL4A1, HIP1, LMOD1, LY86, MORF4L1, PPP2R3A, RND3, SKI, SMG6, SNX10, UBE2Z
Column: v1.xml-Table_2-Genes

Paper: PMC6205215
